Source: Rummagene, which extracts columns of genes from supplementary tables. Genes are given as human symbols even where the study used another organism, and not in the table's order.

Genes (56): BCL6 C3AR1 CCL2 CCR7 CCR8 CD163 CD19 CD1C CD2 CD3D CD3E CD68 CD79A CD86 CD8A CD8B CSF1R CTLA4 FOXP3 GATA3 GZMA HAVCR2 HLA-DPA1 HLA-DPB1 HLA-DQB1 HLA-DRA IFNG IL10 IL17A IL21 IRF5 ITGAM ITGAX KIR2DL1 KIR2DL3 KIR2DL4 KIR2DS4 KIR3DL1 KIR3DL2 KIR3DL3 LAG3 MS4A1 MS4A4A NOS2 NRP1 PDCD1 PTGS2 SIGLEC5 STAT1 STAT3 STAT4 STAT5A STAT5B STAT6 TBX21 VSIG4
Column: fmed-09-832312.nxml--Unnamed_1
Caption: explored relationships between the SMC genes and the diverse immune cell infiltrates in PAAD (**Table 2**)  The association between the expression of SMC family members and the markers of immune cellsCD8ACD8BGZMACD19CD79AMS4A1CD3DCD3ECD2CCL2CD68IL10IRF5PTGS2NOS2MS4A4ACD163VSIG4ITGAMCCR7SIGLEC5HLA-DQB1HLA-DPB1HLA-DRAHLA-DPA1ITGAXCD1CNRP1KIR2DL1KIR2DL3KIR2DL4KIR3DL1KIR3DL2KIR3DL3KIR2DS4TBX21STAT1STAT4IFNGSTAT6GATA3STAT5ABCL6IL21STAT3IL17AFOXP3STAT5BCCR8PDCD1CTLA4HAVCR2LAG3CD86C3AR1CSF1R

Paper: PMC8965256
